Gene lists read by software from the paper's tables and supplementary files (Rummagene). Names were converted to human gene symbols, whatever the organism studied; row order is not kept.

Genes (16): FGF17, CALCR, FREM1, PODXL, FOXA2, FLRT3, SPP1, EOMES, MIXL1, CCN2, GSC, SOX17, DKK4, CER1, CNKSR3, LHX1
Column: pone.0056024.s010.xls-mRNA_top20_txt-Unnamed_1; pone.0056024.s010.xls-mRNA_top20_txt-Unnamed_3
Caption: by P genes and miRNAs at each time interval are provided in the supplementary **tables S2**  Top 20 differentially expressed genes: List of the 20 genes showing the most significant expression changes at each time interval (D0–D1, D1–D2, D2–D5, D5–D8 and D8–D11). Illumina probe and target IDs are given along with the log base 2 fold change (‘logFC’), t statistic (‘t’), raw P value (‘P.Value’) and Benjamini-Hochberg corrected P value (‘adj.P.Val’). All other columns are standard output from limma.(XLS)  Click here for additional data file

Genes (18): COLEC12, ABCA1, TBXT, CGNL1, PPFIBP2, PALLD, CAV1, KRT19, CNKSR3, CCKBR, MOBP, PODXL, RPRM, DKK4, VWF, COL4A6, NTS, CCL2
Column: pone.0056024.s010.xls-mRNA_top20_txt-Unnamed_12

Genes (19): TBXT, COLEC12, KRT19, PALLD, ABCA1, CCL2, PPFIBP2, NTS, FAM184A, CAV1, MOBP, CGNL1, VWF, PODXL, CNKSR3, COL4A6, DKK4, CCKBR, RPRM
Column: pone.0056024.s010.xls-mRNA_top20_txt-Unnamed_14

Genes (16): LEFTY2, NODAL, LEFTY1, ACKR3, COL5A2, CYP26A1, NPY, CER1, ID2, EOMES, ZIC2, FREM1, FGF17, TUBB2A, IGFBP3, TTR
Column: pone.0056024.s010.xls-mRNA_top20_txt-Unnamed_23; pone.0056024.s010.xls-mRNA_top20_txt-Unnamed_25

Genes (16): FSTL5, ACKR3, SOX2, SPOCK1, CDH10, TFF3, ETNPPL, TAGLN, UBD, FBN2, CDH6, NPPB, ANGPT2, SYT4, CHGA, ACTA1
Column: pone.0056024.s010.xls-mRNA_top20_txt-Unnamed_34; pone.0056024.s010.xls-mRNA_top20_txt-Unnamed_36

Genes (19): EEF1A2, SCGN, C2CD4B, ALDH1A1, STMN2, NPY, SST, KYNU, TM4SF1, GHRL, NPL, SPP1, CRYBA2, LY6H, SERPINA3, GCG, INS, ACKR3, CXCL6
Column: pone.0056024.s010.xls-mRNA_top20_txt-Unnamed_45; pone.0056024.s010.xls-mRNA_top20_txt-Unnamed_47

Paper: PMC3572136
